Paper: PMC6562942
Source: Rummagene, which extracts columns of genes from supplementary tables. Genes are given as human symbols even where the study used another organism, and not in the table's order.

Column: cells-08-00425.nxml--Gene
Caption: (E3 SUMO-protein ligase, 2 × 10−5) were also significantly altered in Dataset 3 (see **Table 2**)  Comparing most significant genesTYK2PIK3R1IFNAR2AKT1PIAS1
Genes (5): AKT1 IFNAR2 PIAS1 PIK3R1 TYK2
